Paper: PMC11192879
Source: Rummagene, which extracts columns of genes from supplementary tables. Genes are given as human symbols even where the study used another organism, and not in the table's order.

Column: 41598_2024_64922_MOESM1_ESM.docx-1-Gene
Genes (27): FAM131C, ACTBL2, IL23R, XPO6, APBB1IP, KRT75, ARMC9, PTPRZ1, CIBAR1, PAFAH2, CFHR3, PLEKHM2, HPF1, ATP5F1B, UNC13C, HDDC3, CAPRIN2, THEMIS2, BAG4, FRMD4B, RERE, NUP210L, GPR153, ANKRD65, RNASEH2B, MYOM3, ACVRL1

Column: 41598_2024_64922_MOESM1_ESM.docx-3-Gene
Genes (18): FSTL5, PTGR1, AGL, PCDHB15, ZNF644, PCDHB8, DDHD2, TLCD4, LGI3, PDE9A, SSH1, KAT14, TRIM14, NAA25, ADGRL2, FBLN5, NT5E, PCDHA6

Column: 41598_2024_64922_MOESM1_ESM.docx-4-Gene
Genes (29): C1QTNF6, ZNF395, CDCA2, CSF2RB, FREM1, TTC28, PLA2G3, TCN2, BIN3, CHRNB3, LRBA, AP4B1, LAMC2, INO80, PAXIP1, MCM2, FBN1, PMCH, TOM1, UNC5D, CASKIN1, WFIKKN2, PLAA, PDIA4, KIR2DS4, GAL3ST1, HMCN1, TCF20, IRAK1
